Paper: PMC12724203
Gene lists read by software from the paper's tables and supplementary files (Rummagene). Names were converted to human gene symbols, whatever the organism studied; row order is not kept.

Column: aem.01501-25-s0002.xlsx-Supplementary_Table_S1-Unnamed_1
Genes (50): BCO1, BRCA1, BRCA2, COQ2, COQ3, COQ4, CYP1A1, CYP1A2, CYP24A1, CYP27B1, CYP2E1, CYP2R1, DKC1, FOXO3, GCH1, GCLC, GCLM, GGCX, GPX1, GSS, GSTM1, GSTT1, HSPA1A, IGF1R, LRAT, MLH1, MSH2, MSH6, MTOR, NAMPT, NHP2, NOP10, P4HA1, PDSS1, PDSS2, PMS2, PTEN, RBP1, RBP4, RPE65, SIRT1, SLC23A1, SLC23A2, TERT, TP53, UBIAD1, UGDH, UGT1A3, UGT2B15, VKORC1

Column: aem.01501-25-s0002.xlsx-Supplementary_Table_S3-Supplementary_Table_S3_UViGs_and_virus_types_viral_habitats_and_sampling_point_coordinates
Genes (35): BCO1, BRCA1, COQ2, COQ3, COQ4, CYP1A1, CYP1A2, CYP24A1, CYP27B1, CYP2E1, CYP2R1, DKC1, GCLC, GGCX, GPX1, GSS, GSTM1, GSTT1, HSPA1A, IGF1R, LRAT, MLH1, MTOR, PDSS1, PDSS2, PMS2, PTEN, RPE65, SIRT1, SLC23A1, SLC23A2, TERT, UBIAD1, UGT1A3, UGT2B15
